Paper: PMC12258153
Source: Rummagene, which extracts columns of genes from supplementary tables. Genes are given as human symbols even where the study used another organism, and not in the table's order.

Column: ncrna-11-00050.nxml-Table_4-Target_s
Genes (14): BAK1, BAP1, BCL3, BMF, E2F3, EGFR, ERBB2, FOXM1, JUN, MMP13, NCAM1, NEDD9, STAT3, TRAF6
